Paper: PMC7283524
Source: Rummagene, which extracts columns of genes from supplementary tables. Genes are given as human symbols even where the study used another organism, and not in the table's order.

Column: fgene-11-00505.nxml--Gene_name
Caption: Finally, seven immune-related genes (SEMA3E, CXCR5, JAG2, STC2, COLEC10, GLP2R, and NR3C2) were identified (**Table 2**)  Seven prognostic mRNAs significantly associated with OSSEMA3ECXCR5JAG2STC2COLEC10GLP2RNR3C2
Genes (7): CXCR5 STC2 GLP2R NR3C2 JAG2 COLEC10 SEMA3E
